Paper: PMC11311893
Source: Rummagene, which extracts columns of genes from supplementary tables. Genes are given as human symbols even where the study used another organism, and not in the table's order.

Column: ijms-25-08175.nxml-Table_1-Gene
Genes (46): AHCY, ALDH1L1, ALDH1L2, AMT, ATIC, BHMT, CBS, CD320, CHDH, CTH, CUBN, DHFR, DMGDH, DNMT1, DNMT3A, DNMT3B, FOLH1, FOLR1, FPGS, FTCD, GART, GGH, GNMT, MAT1A, MAT2A, MAT2B, MMAB, MTFMT, MTHFD1, MTHFD1L, MTHFD2, MTHFD2L, MTHFR, MTHFS, MTR, MTRR, PRMT1, SARDH, SHMT1, SHMT2, SLC19A1, SLC25A32, SLC46A1, TCN1, TCN2, TYMS

Column: ijms-25-08175.nxml-Table_1-Ensembl_ID
Genes (44): AHCY, ALDH1L1, ALDH1L2, AMT, ATIC, BHMT, CBLIF, CBS, CD320, CHDH, CTH, CUBN, DHFR, DMGDH, DNMT1, DNMT3A, DNMT3B, FOLH1, FOLR1, FPGS, GGH, GNMT, MAT1A, MAT2A, MAT2B, MMAB, MTFMT, MTHFD1L, MTHFD2, MTHFD2L, MTHFR, MTHFS, MTR, MTRR, PRMT1, SARDH, SHMT1, SHMT2, SLC19A1, SLC25A32, SLC46A1, TCN1, TCN2, TYMS
